Paper: PMC9763427 (part 1 of 5)
Gene lists read by software from the paper's tables and supplementary files (Rummagene). Names were converted to human gene symbols, whatever the organism studied; row order is not kept.

Column: 41598_2022_24790_MOESM2_ESM.xlsx-cAMP_vs_C_Upregulated-Unnamed_1
Caption: expressed genes (DEGs) was then filtered for a P value and FDR lower than 0.0**1**  Supplementary Information 2
Genes (1830): CNN2, ATP1B3, ERGIC1, KCNE4, PLOD3, SNAP25, ITPRID2, COPS7A, LATS2, PDE4D, RFTN1, MAGI2, GASK1B, MYO10, SYTL5, STARD8, KCNAB2, SNX31, USB1, CCAR1, ARHGEF17, TXLNA, PEF1, ZNF280B, CAPG, HDAC4, KLHL21, CSNK1G1, NIBAN3, ITPRIPL1, SLC22A3, SAG, LRRC3B, OCIAD2, RPUSD1, POLA1, CPQ, SRGAP3, ADCK5, MRPS30, ANTXR1, DUSP3, RNF125, DEPDC7, PDE1A, NAV2, EPHA2, RUNX3, C1S, RPS9, PTGIR, FBXW7, IL1R2, BCAP31, APOE, SOX5, HNRNPL, TMEM278, WNT5A, DDIAS, CD47, GALK2, GATA2, FOXK1, GBF1, PCSK6, KCNQ1, ZBTB40, MTUS1, MEDAG, KIAA1549L, TMEM132A, NEU1, TRPC4, DCTN5, ALDOC, SMOC2, PIGF, CLDN34, EGR1, CASK, TECR, GDNF, NCAPD2, IP6K2, ECE2, PRDX1, ADPRH, WIPF1, ACTG2, TGFBI, CNN3, QDPR, ELL2, GPR180, TASOR, PLCXD2, WIPI1, THBD, FBL, BICD1, LTBP2, ITPR3, CCNG1, ARPC1B, ADAM12, TPR, TUFM, CIT, BAZ2A, ELF1, ALOX15B, HSPH1, LPCAT2, GOLGA3, RAPGEF2, TAFA5, VCAN, MECOM, SLC1A5, ARG2, PGAM4, PRDX6, MPDU1, PARD3B, TNFRSF1A, EIF5A, SH2B3, RNF152, ROR2, TFPI2, OTUD7A, STON2, CEP164, TEX28, ADIPOR2, GPI, GAS1, SH3BP5L, LPCAT3, COPA, RPS16, TUBA1C, SLC6A17, TPM4, WDR6, HEG1, FBXL18, QPCT, P4HA3, SMIM14, SCARA5, SGPL1, PPP1R13B, SRRT, DIAPH2, CDCA4, C19orf44, PCDH9, PNPLA2, CALR, CDC6, SEC22B, CTSB, CHPF2, TNS4, PDIA4, FZD6, SMC1A, NPEPL1, TTYH2, PSD4, IMPA2, RFC5, XPC, SLC9A1, DNAJC1, HSPA2, RAB31, RNF126, SSH3, TMEM128, ALPL, FBXL2, NABP1, RHOU, HGF, YRDC, CILP2, ECI1, YWHAB, NHERF1, COL15A1, SEC31A, CDK6, STRA6, CDCA3, TRIM27, ATP6V1H, TOR2A, CD38, CPM, AXIN2, MRPL51, ROBO2, MOXD1, TRPV4, PGM3, MLLT3, DNMBP, PIK3R3, PSPH, SYAP1, PAPPA2, CASP2, STK4, MKKS, SHOC2, RPS6KA5, DIO3, FSCN1, CALCOCO2, AACS, DUSP12, CDR2, HIPK3, MYOCD, RAD18, FAM20A, TP53INP1, UGGT2, DIAPH3, SERINC3, ETV5, DNER, MBOAT1, RASSF7, KHNYN, UCHL1, UBR1, TTI2, GSAP, FBN2, CFAP263, B3GAT3, TAB2, CSRNP1, RESF1, GDI2, STK39, HTRA1, SEC61A1, CD151, NDEL1, LHX5, UBE2M, GFM1, CEMIP, TRNAU1AP, BMP7, SDK1, DNASE1L1, SAMM50, KSR1, NUAK2, LCAT, PDE5A, MFGE8, EDEM1, DDX1, CYFIP2, CAD, CPT1C, ZC3HAV1, PHLDA1, ZC3H12C, LRRC3, TRPC1, GALNT3, USP12, CAMK1D, CTSK, TOR1A, CHTF18, SBNO2, ARPC5L, PXK, LTBP1, ABCC5, PLK2, TSPAN12, PBX3, PRICKLE2, PPP1R15A, ZSWIM9, ASPH, PIR, ETNK1, ZBED6, UBASH3B, WFDC1, TCF21, OSBPL6, RGS2, FAT3, NGEF, CDC37, PHF20L1, KRIT1, ATF3, GRM8, RHOD, DPP3, CD200, FN1, MGMT, CCND3, PBX1, TMEM65, ME1, IRAK4, SLC15A4, C1QBP, ADRA2A, SND1, ITPKC, SLIT2, TRANK1, GPAT3, PFN1, ABCD1, CHCHD2, DAZAP2, ARHGAP22, TNFRSF12A, PAM16, SLC10A6, UBAP2L, RRBP1, ENTPD3, CACNB2, PDIA5, SEMA3F, COBL, KIFC3, ZNF852, SHROOM2, ZNF804A, SMIM3, NFKBIZ, PITHD1, APOL5, TRPM6, TAGLN3, TASOR2, MBNL3, ETS2, FBRS, PEDS1, IKBKE, LAMC3, EMC7, EDIL3, SOD1, CLIC2, ZNF512B, GNAI1, S100A6, PGS1, CLK1, PER2, IKBIP, ARRDC4, GLCCI1, CDH18, PPIB, ABCA8, ETV1, GJA1, CLSPN, CTNND1, PCNX1, CEND1, PCTP, PRRX1, CHAF1A, RFX2, PSME4, CCDC136, ACSL5, GCKR, SOAT1, HSPA8, ACSF2, LGALS3BP, LRRN4, MASP1, APBB1IP, CLTC, ADGRB2, RASA3, SLTM, BSG, FIBIN, SCN9A, RAP2A, BMP2, ID3, FAM3C, LPP, ATG16L1, PITRM1, SKI, ATP1A1, PRDX4, SACK1H, HSP90AA1, PFKFB3, IL1R1, STXBP1, LETM1, NUP160, PRDM1, CREB3, BIRC2, GPAA1, CDC123, BICDL1, HLX, DNAJC3, LIF, TRIM34, WDFY4, PTGER4, IGFBP6, EIF2B4, CBX2, RCN3, SUOX, DUT, SHROOM4, AEBP1, KLHL27, COPG1, TEX264, GRB14, GOLGB1, CTPS2, POLR3D, FOXF1, PROX1, WFS1, IRF2, P3H4, RHBDF1, ELMO1, PEA15, SH2D4A, OAZ1, TLX2, CYC1, UCP2, SSH1, ARAF, ERRFI1, ANKLE1, VCP, SGK1, TGOLN2, BLZF1, TMEM214, DUSP4, CRLF1, DNAJA4, DGKA, TEX30, CYLD, CARD10, NUP98, HNRNPAB, FOLR2, KHDC4, PLAUR, ATF6, ZMAT3, HTRA3, CPT1B, MEF2D, TNC, YWHAG, PRDX2, MAOA, HSD17B12, LIMK2, PHEX, SLF2, TLCD1, STK10, SPRY4, ZNF133, HAS2, SSR4, C1QTNF2, PRKAR1A, CCT6A, RALGDS, PER1, HADH, DGAT2, RAI14, SPG7, COL14A1, FAM111B, PTK7, C11orf24, GPR137B, PMM2, PCDH1, PGF, CFAP300, UBE2J1, LDLRAD1, TBL2, EFR3A, CFLAR, SIK2, WWC3, TNFAIP1, CXCR4, UCP1, RBBP7, SIRT5, ZNF367, CYBRD1, IL11, KLF9, POLE, SERTAD1, MTHFD1, PGRMC1, G6PC3, CMIP, NECTIN4, MICALL1, PTBP1, ETFBKMT, EI24, GGT7, EBF4, TMCO1, REEP4, PRR16, RPN1, OAS2, ENTREP3, SLC12A4, MSTO1, RPL3, PDE8A, GEMIN8, LAP3, SLC8A3, LAMB1, ANKRD27, RHOG, ISCA1, SPRY1, ASB9, SOD2, KLHL26, BNC2, ADGRL3, ZSWIM6, RAB43, ARHGEF3, CTSH, PLA2G3, TMED4, RAB3D, HSPA4L, HAPLN3, ADAM9, ORAI3, RPL28, IDH3A, MTMR1, COLGALT1, CIITA, HDLBP, SLC36A1, MMP2, CPSF6, FZD1, MBD6, PYROXD2, PPFIA4, PAPPA, PIANP, KAT2B, MT2A, MIDEAS, EIF2AK2, PDGFC, TWF2, EXTL3, ATG4D, NCAPG, PAK1, HOXC6, ELAC1, NDRG4, SDC1, NUMBL, SERPINE2, DLST, EVA1C, RPL22L1, HELZ2, TMSB4X, ANKRD50, PCSK1, EXO5, C2CD2L, ARHGAP20, S100A11, NDN, PDLIM4, UBE2Q1, KIF16B, ESRRA, CTNNA1, TRIM25, CCR7, BTG3, TBC1D9, EVI5L, DKK3, EPS8, WTAP, KCNN4, ACADVL, RBM4, GPD2, AHI1, TCP11, NMU, SNX25, PALD1, PCYOX1L, ACOT9, FOXF2, IPO5, GPR68, SOCS5, LENG8, HERPUD1, NPL, HACL2, S100A2, NIPAL1, MAP3K12, LRP1, TK1, TGFBR1, C3, WNT2, SH3RF1, PLEKHH2, C3orf70, STC1, IFI30, AIF1L, XG, HYCC1, ARRDC2, SERPINB13, FBXO33, NUDC, KIFC1, BMP1, TNPO2, HSPB6, CCHCR1, STX8, APEX2, CLCA2, SLC26A2, ABCC4, ELAC2, PIP5K1A, IL1RAP, FEN1, EMC4, CUEDC1, RRAS, TMED8, RBM20, PCNA, ADPGK, STIP1, LMAN1, ALDH1A3, STK32B, IGF1, STAT6, ENC1, TRIP13, ADORA2B, ZNF598, LYPLA2, RFC3, FBLN2, TLE2, BST1, RBM14, MAPKAPK3, SNX19, SEMA4F, MAFF, YARS1, RBBP6, GGN, GPR87, LRP11, ACTR1A, RPS11, MTTP, GRID2IP, PDE3B, DAPK1, CDK2, GPX3, EML2, GMPPB, IGFBP4, PARVA, PARP16, GAPDH, ADH4, PHYHIP, LRP10, WNK2, MAD1L1, CFAP70, SLC30A9, SERINC5, MAP2K3, SLC25A12, BACH1, CCND2, DHRS13, PRRC2B, PLOD1, FLI1, LRRC8C, ATP2C2, SLC1A3, RBM33, CTNNB1, NDRG1, ITGA3, XPNPEP1, ESYT2, CHGA, MVD, ITM2B, CCDC43, DPT, SMARCD2, MAGED2, MPI, ATP2A2, GRHL3, BAG3, CALR3, ITGBL1, ITPKB, MASTL, POSTN, ATP6V0C, FRAS1, DKK1, PID1, TNRC6C, GREM2, GPR157, DESI1, COPB2, ETV7, PDE7B, TMEM59L, NDE1, DYDC1, UNC45A, PIEZO1, FRMD8, CYP26B1, PTP4A1, JPH1, GDI1, SLC25A5, ADCY4, PLEKHA2, SLC5A2, JMJD6, AKR1B1, ARMC6, ITPR1, FANK1, TAF5L, GUSB, PDGFRL, PNP, TUBB2A, VWF, PLXNB2, VDR, SAFB, SCG2, CDC42SE1, DUSP10, TMEM120A, CENPN, PROKR2, FAIM2, P4HB, ELK3, PCSK7, RPS6KC1, SELENOW, EGFR, ZBTB7B, CRISPLD2, MPZL1, GDF15, L1CAM, CD59, MIDN, TGFBR2, BCL7B, TOP3A, RCAN1, SHMT1, P2RX7, PDP1, PRAF2, ZBED2, SLC17A5, ATOSB, COPG2, FSTL3, TNFAIP6, MT-ND1, PCNP, SLC12A6, ARHGEF26, EXT1, BCAM, HIC1, HK1, VCAM1, NEIL3, PTGES, IQGAP3, TMEM154, MYO1E, BTC, PLXDC2, LIMA1, ZPLD1, HLA-DRB1, TMEM26, PCGF6, ACSL4, SGCA, HECW2, FILIP1, TMEM165, ANKS6, SEC24C, ZNF76, FOSL2, TMTC1, FOLH1, FMN1, XRCC6, ZHX1, SMAD9, CDT1, NCOA7, UBE2C, C17orf58, BAX, PVR, PREP, HHIPL1, PDE10A, BBX, TF, FLII, CHD2, MID1IP1, TFAP2C, SLC10A3, ATAD2, CH25H, PAM, EHD4, TTYH3, SRSF11, JOSD1, RBL2, MAST4, SNX27, NUPR1, MAP2K4, MAPK13, LPXN, NTN1, NUP214, POLG, ZMYND8, CDC14A, PROCR, STAC2, STAT3, AASS, FRY, BASP1, ARPC5, GMDS, PLSCR3, TPI1, KL, DUSP1, RABGAP1, KLHL22, SPIRE1, MYOF, PSTPIP1, FOS, RHOBTB2, SULT4A1, PLCB1, FAP, EMD, VEGFD, FRMD4B, ALPK2, PPP1R9B, PPP2R1A, NR1H2, MXRA5, KDELR3, UBA1, RGL2, ACP3, FBN3, SLC2A3, WDR62, ADAM19, IMPDH2, IER3, ICAM1, LAMA1, NODAL, TMEM167A, AARS1, CLUH, DACT1, IVNS1ABP, POLA2, LY96, TSPAN6, PRICKLE3, FANCI, RIGI, RRAD, PGD, PLCH2, SORBS1, AADAT, INHBA, MECR, UBE2G2, PAPSS1, GOLM1, PDXDC1, GRK5, PRPS2, KIAA0930, PLEK, KIF26B, WDR19, SMOC1, EPHB6, NID1, HYAL1, IFT20, PTPN1, ASAH1, FOSL1, ZNF638, ARL6, MTCL1, TSPAN4, DUSP14, DZIP1, LRCH1, CSRP1, EEPD1, DYDC2, CD55, DSCAML1, PDZRN3, RASD1, FKBP11, WWOX, KPNB1, CCT3, DMXL1, DNAJC18, COL6A1, GRIA2, FRMPD1, MSN, SIN3B, TAOK2, C20orf96, ARL13B, C16orf54, ABCA12, NOVA1, NT5DC2, SFMBT2, AMOTL1, C10orf90, SRP54, MYO19, BDNF, URGCP, KLHL29, CASP8, PM20D2, CTR9, MED14, TMOD1, RAB3B, NCALD, JAG2, CXCL10, DOCK5, RASSF6, ALYREF, CITED2, LLGL2, HK2, OSMR, DRG1, RECQL4, FXR2, MDM2, PHC2, PROS1, RASSF9, RAMP1, LGALS1, THBS2, CTTN, COL4A2, GRAMD1A, ANXA1, TFPI, TCIRG1, WHAMM, IGFBP5, SLC43A3, MARCHF3, APCDD1, XPO6, GRID2, PRKAG1, TMBIM6, TMEM176A, PLAAT4, SLC23A2, CLCC1, FAM114A1, GM2A, JUNB, AMOT, PTGER2, DDB2, PDE4B, PALLD, INPP1, RAB20, AKR1A1, BAZ1A, GLYR1, RPS6KA2, CPXM2, PTPRG, UNC45B, SLC4A2, MAFK, EVA1A, BLVRA, DPYD, CRYBA4, IFT80, CD82, STK26, GPRC5B, F5, CRIP2, TOMM40, MFAP5, AKAP12, BCAR1, CARD6, MACROH2A1, MAP2, INPPL1, BMAL1, TMX4, SLC39A1, SLC45A3, OLFML3, RDH10, MKNK2, TCAF1, RCC1, EFNB2, TSPYL2, CAPN2, DUSP7, AURKB, DSE, DIPK1A, FUBP1, NPTXR, PLXNA4, SLC2A6, GBP6, RPS27, LDLRAP1, SRPX2, ZBTB4, TNFAIP8, SCARB1, FTL, FGF10, TBX20, FBN1, CA2, INPP5D, SAP18, LAMB2, MBOAT2, TTC39B, YOD1, OAS1, NPTX2, GALE, MVB12B, CTPS1, TRIM62, SLC16A9, PIDD1, KLF4, HOXD3, NFE2L2, TPGS2, CDH24, BRSK2, BTG2, PLIN2, ARSA, TSHZ3, FHL2, CDC25A, SLC26A6, HSPG2, ARPC4, SRPRA, ETFB, RAD51, AHRR, RRM1, POLH, ACTN1, ASTN1, UBR4, MEST, PCBD1, COTL1, GNPTAB, C1R, ZWINT, EHHADH, DCTN4, UBP1, MITF, TENT5A, LAMC1, KDM4C, SSR1, ZNF445, HYAL3, NPTX1, TP73, LIPG, C1orf21, THADA, ADAMTS1, MAN1C1, REEP5, SLC35A2, AKAP8L, ELAPOR1, DSG2, ENO2, LRRC59, CKB, CTSZ, LMNA, IL4R, SSU72, TCTA, RAB1A, NRSN2, TGIF2-RAB5IF, ABI3BP, FKBP10, MLXIP, DDX24, MXD1, ZNF385A, PRPF38B, TMT1A, NFKB2, PLA2G4A, GNG11, PCNT, PLEKHO2, BAG2, EAF1, PAPSS2, SELP, STOX2, EDEM2, IL18BP, COQ10B, LAMC2, PRKD2, COL5A2, ARID3A, CLDN1, WDR90, NHS, ARHGEF10, FXYD5, DPH7, UBE2S, HNRNPF, LIPE, THBS1, IGFBP7, ASCC3, PFKP, ABL2, ERCC6L, SS18, MAGEH1, KCNMB1, PPM1G, CYSTM1, TMED3, TMEM205, PLEKHA6, SMAD3, ERMP1, GLIPR1, NAA10, EPB41, OTUD7B, GCH1, SRM, KIDINS220, EDNRB, P2RY1, SELENOS, CHAF1B, TIPARP, PTK2B, LYAR, STARD3NL, UBR2, TAP1, ARHGAP29, GCNT2, NTNG2, EEIG2, AP1M1, GPR179, TBCC, MYC, DDIT4, MED28, USP11, B3GALNT2, ADIPOR1, MAB21L3, SAMD9L, RPS6KA1, C1RL, MMP19, SETD3, IRF3, TGM2, NWD1, HMOX2, SREK1, DEGS1, RFX5, ATP11A, ADCY7, PKP2, USP20, BDKRB1, PKDCC, CCDC47, LPL, PASK, SACK1D, COASY, PTH2R, VAPB, SAC3D1, TOP2A, PLAGL1, FBLN1, PPFIBP2, ATP1B1, DHX33, MELK, LMCD1, MNDA, BIRC3, HSP90B1, EDNRA, RBPMS, SMOX, EXOSC4, TOB2, PPARD, TRMT2A, TPBG, SIRAL2, PDAP1, CD63, USH1C, IRF2BP2, DAPP1, PITX1, GDF11, SLC37A2, RABGGTB, USP31, NUCB2, MVP, GPRC5A, ZNF655, AOPEP, RAB34, WLS, COL6A3, KLHL25, PSME2, ATP10D, ST3GAL1, INKA1, NOD1, A2M, MAP3K3, EML1, MXD4, TMEM253, TUT7, SLC16A3, IER2, DAAM2, BAK1, SIPA1L3, ASB11, DNAJC6, PDCD4, COL4A1, TESK2, UPK1B, AP3B1, SLC16A2, FAAH, GAS6, NRG1, TMCC2, MIER2, COPB1, NAPA, OAS3, MEIS1, KITLG, SEC11A, FLNA, POPDC1, KCNK6, ALCAM, ESYT3, ZNF862, PRADC1, INPP5K, MAPK14, LAYN, DSC3, RXRG, SYNPO2, TMBIM1, ZFYVE21, DPP4, PITPNC1, PRICKLE1, TAPBP, C1GALT1C1, SELENBP1, HM13, RAB5A, OAZ2, SBK1, THY1, CEP170B, RASA1, MORF4L2, GPNMB, CAVIN3, TNPO1, SGIP1, PTGS2, SERPING1, SLC11A1, ALG3, TADA2B, TAX1BP1, BMAL2, HGFAC, PARP3, HIP1, SEZ6, NEK2, LONRF3, PTPRN, MCPH1, HCFC2, TIGAR, PRPF3, RAB7B, ETS1, OSTF1, MT-CYB, LOXL3, MAN2A1, KATNBL1, NSMCE1, DCN, ACTR2, ETV4, RPL35, ARHGAP6, ARHGDIA, SF3A2, RBM34, GPR153, TXNIP, SLC25A25, EIF4A1, RIN1, MSX1, LONP2, SLC29A4, SLC7A6, SRF, HIVEP3, SLC39A7, ELL, RAB37, SEZ6L, TOR1AIP2, RSU1, STK17B, CAPN6, INCENP, LAMA4, LUC7L3, EOGT, SHFL, PSMD8, TIMP1, KIAA0513, CACNA1C, C6, MAGED1, GLIPR2, SYDE1, IRS2, CAPNS1, P4HA1, SSR2, TMEM74, EIF1, CREM, DYNLRB1, CIB1, ODR4, AGRN, DEF6, PRNP, GIGYF2, STARD13, ATP13A1, ORC2, LRRK1, ACOT7, ACSS2, SNAI1, INTS13, TMEM176B, ZNF503, GALNT6, PERP, PDS5B, NR1D1, RECQL, PHKG1, MSX2, MGAT5B, MIPOL1, NPR3, PDLIM1, CREBL2, RRN3, GRIP1, BTG1, SLC2A1, PROM1, NHSL1, TRIP6, THBS3, VRK1, STXBP5, ERGIC3, TMEM71, ENDOD1, MYO5A, HEY1, BLOC1S2, PRMT3, PLB1, LRP2, NEFM, PLEKHN1, ZNF622, EIF3B, CDKN1A, EPRS1, ATP9B, CGA, CYCS, GIPC1, CCNE2, RGS9, AP2B1, CPT1A, PTHLH, BHLHE40, RORA, ADGRG6, CLCF1, BCL2L13, TRAF1, CCDC180, MTMR7, SLC25A37, PABPN1, CYTH1, NRDC, TAGLN2, PHLDB2, TWIST2, ANKRD37, NR4A1, PAK3, BCL2, INTS7, F11R, RRM2, PPFIBP1, CAB39L, ARL6IP5, HTATIP2, PAX8, CPEB4, RASL11A, SETD7, TBC1D8, UBAP1L, ANXA6, MFSD2A, CALCA, GABBR1, SQSTM1, YTHDF3, NSF, SLC2A9, TMPRSS7, TRIOBP, DIP2B, SLC6A12, FLVCR1, NAB2, CDC45, RHBDL2, CDR2L, USP43, HMCN2, ZNFX1, SLC5A6, SEC24D, ADAMTS7, DUSP6, AFG3L2, DENND3, B3GNT2, JUND, GSTM3, RASSF3, NINJ1, PTGFRN, ANPEP, NETO2, SSH2, PSMD2, SYTL1, SLC5A5, KCTD10, FAM111A, PLCB4, ARHGDIB, ATOSA, TMEM109, ROBO3, PTGS1, PDIA6, ABHD2, MGST1, SAT1, AHCY, CD74, CSTB, DHRS7, SIK3, NUFIP2, MYBL2, SNX7, ISG15, SLC1A1, NPNT, AREG, RAB27A, GCNT1, GALNT16, NUP62, STAC, AMZ2, PML, RNH1, ESYT1, TOB1, MGRN1, MBD5, NRP2, ACOT11, MRPL24, GSS, CLPTM1, TNFSF10, GSDMD, WNK3, PPP1CA, ERN1, RAD1, CHD9, U2AF2, HMGA1, SLC35E1, TMEM100, SLC11A2, TEX14, EMX2, AGFG2, ME2, EPHX1, PPP1R13L, USP32, AP5B1, IL17RA, WDR1, APOBEC3H, PFKL, NIBAN2, TMEM47, DCTN6, GBGT1, SPP2, FREM1, HIVEP2, SOCS3, PARP15, SLC35A1, BRINP2, ENTPD4, OGA, ITPRIPL2, MED15, PTGDR, SEPTIN6, NR4A2, MGAT1, DDB1, RDH13, AKT1, NCOA4, SULT1C4, RASSF5, SPRED2, DNM3, TMEM40, SURF4, DIAPH1, DHX15, ST7, ANLN, NPY1R, TKFC, IDH3G, ZFP36, ANOS1, TBC1D2, TMEM127, ZBTB20, AEN, PC, HOXA11, DDX5, DPP9, RYR3, AMIGO2, CASP10, UGDH, DCUN1D3, CD70, NDUFV2, NARS1, ADRM1, CLIC1, GAB2, PRSS12, TMEM117, DDX39A, LDAH, NME1, PDZD11, TRAK2, NQO2, CSF1, SESN3, NUDT1, ABTB2, PLP2, BTK, PRRC2C, GFPT2, SLC35F6, CRTAP, PLD1, TTC7A, HDAC1, PARPBP, IRAK1, PRSS53, GNB5, NEFL, GLRX, CSTF3, MANF, PNRC1, RPS19BP1, CDC42EP2, MDM4, TIPIN, UCK1, MYLK, H2AZ1, ACLY, SHC1, SLIRP, RASSF1, DAPK3, CDCA5, CD109, NSDHL, OAT, NEDD8, UNC119B, SYNGR1, ATF7IP, ZFP36L1, CSRP2, TMEM218, CXCL8, RBM38

Column: 41598_2022_24790_MOESM2_ESM.xlsx-cAMP_vs_C_Downregulated-Unnamed_1
Caption: expressed genes (DEGs) was then filtered for a P value and FDR lower than 0.0**1**  Supplementary Information 2
Genes (1469): SPNS1, CUL5, ZMYND11, ATP23, LRIG3, SLC8A1, IFT25, MAP4K3, LARP7, SERPINB8, APPL1, FBXL7, H6PD, CDC42EP1, TTC28, ZNF3, PREX2, PROSER2, NISCH, TMTC2, NUDT8, SNX2, ZMYM3, SEMA6C, EPHB1, TMEM126A, HIF1A, KDM3B, FUT8, ZFYVE1, SREBF2, LRP3, FANCL, TUBA4A, BIN1, ILF2, SACS, SRD5A3, RSRC2, NCOR2, ZNF277, CPE, CDC27, AGPAT5, MORC3, KLHL11, TICRR, ZNF569, FBLN7, ELMOD3, PLPP7, RAB30, NOL4L, ADAM33, SH3RF3, TCEA2, ACP2, DNM1, RBFOX2, ODF2, ERBIN, KERA, ITIH5, RAB11FIP4, SERTAD4, TSC2, ANKRD28, P3H2, KCTD15, PPIC, SETBP1, SV2A, CDH6, DVL1, UGP2, AP1S2, SERPINH1, UBE4B, KDM5B, ZNF687, ITGA6, PDK2, TRAPPC11, RAPGEF4, MMP11, NAP1L1, GJB3, EPHB3, VASH1, VGLL4, HACL1, DTL, PPM1B, ADARB1, CARF, LOXL2, FZD4, CSDE1, DNPEP, MRPL33, CCDC80, HPS5, TCF7L2, RHOJ, BOC, EBAG9, POP4, CGNL1, MAPK8IP1, UBXN2B, CTSD, ACAT1, ITGA9, ABTB1, GHR, ARB2A, BUB1B, STK38, PLA2R1, MET, RBM28, MLH1, TGFB1I1, ARVCF, IL17RB, COL11A1, FAM184A, PTOV1, MAML1, IFT172, OSTM1, MYRF, HSPB8, LAMA2, C2CD5, CYP1A1, FLNC, EP300, GPALPP1, CKAP2, FYN, TFE3, MATN2, TSEN15, ZNF821, GDF9, TNNT2, RDX, SEMA3B, COL2A1, FST, KDM2B, CROCC, SBSPON, ATP8B2, MAP3K7CL, ARID4A, MTSS1, ALG13, PODNL1, AKNA, TINAGL1, TET1, MED23, TBC1D17, PTH1R, GLO1, AGO1, ARHGEF5, GLG1, BMPR1B, KLF11, NEXN, ZFYVE16, MAP4, DBF4, TFCP2L1, LRRC47, GPRASP2, USP34, PODXL, CALD1, DDAH1, GRAMD1C, MAZ, IL17RD, LGI3, N4BP1, PSME1, VGLL3, ATP2B1, VGLL2, MNMIP1, NOTCH2, SLCO1C1, TET2, SCD5, ZNF358, CLEC16A, ANTXR2, PPARGC1A, WWP2, SNTA1, PTN, SERPINB9, SLC26A11, BACH2, ZNF451, CLIP3, PRKAR2B, TJP1, PBX2, RIC1, POGLUT3, NBEAL2, ANK2, RAVER2, GNB1L, EFCAB7, AZIN1, MRPL37, PGM5, LSM14B, TTC8, ZFAND1, TOX, IQGAP2, PTPRA, SNCAIP, SLC27A1, KLHDC3, HOXA7, DLGAP5, FRA10AC1, GTF3C4, VASN, KDM1A, RNF145, POGZ, DVL3, MYH11, TAGLN, COMMD3, ACACA, CCN2, FAIM, WASF3, SECISBP2L, CCNA1, GADD45B, ZNF326, SCUBE2, SMC3, ZNF662, CADM1, DPP7, ZNF10, NOTCH1, GPR160, ITGB3, USF2, MCAM, MSANTD3-TMEFF1, PPL, PDE3A, MIER3, ARHGDIG, BICC1, SCRN1, AKAP9, CPXM1, DDX10, HNRNPA2B1, NCOR1, PIK3C2B, NECTIN3, DAB2, PLXND1, AIPL1, NCK2, LXN, APP, EML4, DHRS11, CYP2J2, DES, ZDHHC22, RCAN2, WSB1, PIGG, NVL, TMEM63C, FKBP8, VLDLR, ZBTB10, PCM1, MAP7D3, KRT80, MID1, SETD5, USP48, UGT8, TRIM23, SOX4, B3GNT9, SEMA7A, PXDN, FNDC4, TSPAN15, JCAD, PLEK2, SORCS2, LIFR, CAVIN1, MRPL19, NOL9, VPS28, KBTBD4, PTPMT1, HIRIP3, UTRN, TACC2, ARRDC3, FAM117B, NES, LCMT2, CCDC9B, CADM3, CDH1, NDC80, SAMD11, GLIS2, RMP64, RNF11, SLC45A4, GLS, CDH13, PRKD1, PMP22, BANK1, FAM149B1, FNBP1L, KIF21B, NDST1, MGAT3, PMS1, AFAP1L1, ICE1, HNRNPH3, KANK4, SERPINF1, GATAD1, STMN1, FAM171A2, PLEKHG1, UBA6, GOLGA7, PRKCD, DENND2A, COL3A1, LEPR, CCDC14, SNRPA1, UPK3B, ARL4C, TDG, IGSF11, CUL4B, ADGRA3, KIAA0232, DAG1, TBL1Y, AMOTL2, EPAS1, APBB2, SPEG, RPAP3, MXRA8, ANGPT4, EPHB4, HACD2, CAMK1, SRPK2, MPP1, VAT1, GALNT10, RARS2, LCP1, ZNF652, SDC3, RAB29, SWAP70, NAV3, SENP6, DDR1, PHC1, AGTPBP1, RASSF2, ALDH1A1, URI1, TLE1, ASIC2, USP6NL, PTPRB, HOXA3, VWA2, CHRNB1, RAD23B, ZNF853, ARHGAP42, FOXO3, VAV3, TUBB3, PTPRM, MYO18A, CENPV, MRGPRF, BOD1L1, USP21, ADNP, MUC1, MYO1C, PPHLN1, RSPO1, CD276, PLAU, STK25, RBM6, TRAK1, FZD2, ZNF202, CIPC, PCIF1, PTPA, ADAM17, SEPHS1, CERK, LPAR1, TRIM33, AGBL5, NFIB, TGFB3, FAM167A, ATP8B1, SLC60A1, CDKN1B, AFDN, ALX4, PLEKHA8, VAMP3, MPP2, BTBD2, BRD2, INPP5J, HOMER2, TENM1, TRMT1L, FRMD6, CRIM1, MAP1B, NLN, ADAMTSL1, MACF1, SPPL3, SEC14L1, ICA1L, POLR2A, RNF123, HEATR6, ACVR2A, JAG1, ZNF507, AHNAK, HIPK2, PSEN2, LDLRAD4, PIMREG, CILK1, B4GALT4, SLC1A4, SLC38A1, AUH, NDUFV1, RYK, TM7SF2, MPDZ, TSPOAP1, VSIR, PMEPA1, THRAP3, DYRK2, SCN3A, CDH2, PDE4DIP, NFKBIA, CREB5, KDM5C, TDRD3, VANGL2, TPT1, GLI1, MICAL3, KIF1A, HBS1L, MYO1D, QTMAN, NOTUM, ARMH4, TTC21B, PPP2CB, DNAH5, STRIP1, ANKRD29, PLRG1, TUT4, SMIM1, NTN4, ZEB1, HCFC1R1, KBTBD7, SENP7, ZNF770, LRP6, RBBP9, LTBP4, SVEP1, CHST15, TBX18, TMEM150A, ADGRG1, TSC22D2, RAF1, FLRT3, KRABD2, DYNC1I1, ANK3, HSDL1, AHDC1, LMNB1, MAN2A2, UBE3B, NF2, ABLIM1, MAP3K6, SPARC, ZNF518B, ASXL1, DENR, PROCA1, GPAM, GTF2IRD1, SORBS3, ANGEL2, PEPD, PSMG1, UNK, NIBAN1, CEP43, CLSTN1, SHKBP1, CASD1, NSUN6, DYM, DHX30, NPHP4, FAM13B, ECPAS, IQSEC1, TCHP, ERAP1, MFAP2, TIMELESS, SLC44A1, KIT, LPIN1, ZNF287, KANSL1, TM4SF1, TMEM39B, WASF1, EVL, CHST10, FGF19, CEP170, CXXC5, TCF3, LAMP2, DISC1, TTC3, NCOA6, ABL1, ANKRD6, HMOX1, LRP5, TLK1, DMPK, DNAJC19, SLC6A6, ZFP64, SNAI2, LHFPL6, KNTC1, SSBP3, MCM6, PACSIN2, TMEM237, NCOA1, LARP6, HEXD, ARHGEF25, KLF12, SNAPC3, JAK1, KCNK12, MERTK, CEP97, ZYX, ERBB2, LMBR1L, TPM1, SP1, NMI, ABRAXAS1, CCNL1, GRIP2, LDLR, SMYD5, ZNF84, GNAQ, DSP, GLCE, CACHD1, CTC1, ANXA2, ACOX1, PIEZO2, PXN, TRABD2B, ESR1, ZNF362, FAM171B, XPOT, CDH3, OSBPL8, CCT4, GATA5, AKAP1, DHX29, LDLRAD3, GPX7, KCNH3, MCC, NACC2, CEP83, FGF5, CHPT1, CCDC90B, CCDC18, IGFBP2, PLXNA2, ADHFE1, GMCL1, OTULINL, NFATC2, TNRC6A, GAB1, CAST, NPHP3, ST3GAL5, PAK4, C1orf198, RTKN2, RELL1, SHROOM3, WDR5, PCED1A, EIF4A2, PRKCA, DOP1B, OGDHL, ATRN, MCOLN1, SMARCAD1, KIRREL1, NFATC1, PTPRE, SCN8A, SH3GLB2, SRSF9, GULP1, YES1, DST, KCNN1, MYH9, CCS, SF3B2, CCDC88A, KCTD3, THAP12, HMGN2, ADGRL1, IL18R1, CUX2, RNF2, SH3BP5, ARHGAP31, IKZF5, HTATSF1, ERBB3, UST, CLSTN3, TMEM119, B4GALNT3, ZBTB2, RUFY2, ZNF704, B4GAT1, JAM3, TNIK, DNMT3A, HERC2, NUP43, ZNF572, COPRS, LYPLAL1, PXYLP1, ROBO1, DNMT3B, COL8A1, TRAF5, NYNRIN, GUF1, CSPG4, PPM1E, FAM131B, ITFG2, FCHO1, NOG, TCF20, SUCO, RND2, DDAH2, TLK2, KDM4B, SETD2, PRIMA1, INSYN1, CHAC1, PRX, ZNF624, AGL, TGFB2, MCRS1, CDO1, TF, TTLL1, UNC13D, PRIMPOL, RETREG2, RTN2, CD99, UBE3D, DBN1, ARHGAP32, SGSH, PLK4, RCSD1, CTTNBP2NL, FUCA2, PTPN13, LONP1, SMARCD3, HDAC9, AARS2, IGDCC4, NAT9, PRSS23, LRRC17, NDRG2, H2AZ2, PHLDB1, TMTC4, SEMA4B, GNAS, ALS2CL, STAP2, PTX3, FSTL1, MYB, NPR2, VAMP5, SLX4, TPCN2, LPAR2, CARMIL3, SYNE1, ECD, COL16A1, CASC3, CDK5RAP3, KIF7, CLIP1, CRTAC1, PPP3CB, PPP1R1A, ZNF438, MMS19, RGS3, DDX42, HNRNPA0, IREB2, PPIL4, CUTC, DENND2B, DOCK4, LRIG2, AFTPH, VPS9D1, ADRA1B, DENND5A, KRCC1, LRGUK, OSBPL5, RND3, MTURN, YWHAH, ZNF23, TLR2, ARF5, CLIC4, PLBD2, NF1, PIAS1, IL13RA1, CTSF, SEMA4G, DLC1, GEMIN5, NELFA, HECTD1, ZSCAN2, EPB41L4B, HIPK1, TYRO3, HNRNPR, OCLN, RALA, RCOR2, CAMSAP1, NPR1, ANP32E, COBLL1, MED1, FNDC3B, TSC22D3, F2RL1, ZNF280C, USP54, MME, TBC1D7, SYNE2, ZCRB1, ATP6V0A1, MMP14, BCL7C, CNBP, UNC119, HDGF, TGFB1, RIPOR2, TMEM131L, NDUFAF3, SCAMP5, ITGB8, PIP4K2B, ECRG4, ARHGEF12, RIOX2, LRP8, SUN2, ZNF354C, SIKE1, PALM3, MBTD1, MON2, PFDN6, SYNRG, EEF2K, MTMR2, LSP1, KCNJ5, RCOR3, MRAS, GRB10, ZFP28, CBLB, HNRNPU, CCDC112, PCBP3, DDX39B, GJC1, SSBP2, MTSS2, CREBBP, SNX9, COMMD1, PTPRS, DYNLL2, SMARCC1, CNOT7, WDR11, FILIP1L, CENPE, DAAM1, PRELP, YTHDF2, CCDC8, CSDC2, CFAP299, EFHD1, SSBP4, CAPN7, EFNB1, FLT1, EXOC7, ACSS1, PAQR5, ZC3H14, CERT1, IPO9, CHRM2, MTFR1L, TMEM67, HEPHL1, SCARB2, ARHGEF2, BORA, ANKRD1, TLN2, HIKESHI, CCDC158, RBM39, TRIO, TRAM2, KAT6A, SREBF1, ERCC3, KHDRBS1, MED12, RAD21, REM1, PPP1R3B, TBCB, ARHGAP10, EIF5, RPL9, SULT1A1, BCL9, TNNC1, PLCE1, UBTD2, NPC1, ARID2, WWC2, PCMTD1, ZNF292, PIKFYVE, FGD5, HSD11B1L, FDFT1, FMOD, PHACTR2, TUBGCP5, PIAS3, CLCN4, BARD1, NIPSNAP3B, DGCR2, MFAP4, MAGI3, SMO, P2RY14, KHDRBS3, UQCC2, ARSI, LOXL1, LTBP3, SSPN, LPCAT1, HMGCL, SEMA4D, IMPACT, TMEM87B, PLXDC1, CPLX1, ERICH5, SETDB2, BMPR2, ASPM, R3HDM1, MAT2A, UNC13B, DOCK10, KIAA1549, TET3, EMP1, SESTD1, PLS3, NQO1, FEM1B, SPECC1, C4orf33, OSBPL11, GOLIM4, SAP130, MAMDC2, MYH10, MARF1, SAMD4A, NEDD9, MFHAS1, TRIB3, BMP4, ZNF532, DIS3L, PCNX3, PTCH1, MANEAL, TEX9, ESRP1, FBXO11, SCD, PATZ1, AKIP1, ADAMTSL3, USP1, PTGDS, KLHL24, ITGA11, SOS2, DSEL, ADAMTS12, IGSF9, TXNRD1, PRKCI, COMMD2, ILF3, HTR1D, YTHDC2, DAXX, SCAND1, DRC2, CEP78, PHKA2, POLR2M, ANKRD11, ZNF135, ANK1, CRPPA, BCLAF3, SERPINE1, CABIN1, SWT1, PHACTR1, CEP70, NRXN2, DDX6, ZBTB14, HIRA, MIMS2, CDK20, EPB41L1, TLN1, MYO16, BCKDHB, CHD8, NCKAP1, DLG1, FLNB, SH3PXD2A, PLPP4, HSD17B10, MB21D2, MRPS9, SORD, ABHD4, EMP2, RENBP, MANBA, CDK14, SH3BP4, MAP1A, LAMP1, PCOLCE, TRIL, SHCBP1, TP53BP2, RRAS2, KCNH7, ADGRE5, ZNF428, FXYD1, ASH1L, POMGNT1, AKAP13, USP30, DCAF11, NAE1, B4GALNT4, TCTN2, SCAP, TMEM8B, LARP1, HDAC2, EXT2, CELSR1, CHRDL1, NFATC3, SLIT3, RBM26, METTL22, MSH6, CLTCL1, VEZF1, NECTIN1, TP53I11, FNDC5, PLCH1, DYNC2I1, NPPB, CDK8, SH3GLB1, BMF, SCN1B, FZR1, PPP1CB, TNFRSF19, CEP250, SH3TC1, LGALSL, ANXA9, ALS2, PSD, DOK7, RBPMS2, SFRP2, APMAP, TENM2, ADAMTS14, SOBP, LCTL, SRCIN1, JAKMIP2, KATNAL1, SLC30A2, NALF2, BANF1, MED13L, TTC7B, USP37, IFT43, STX1B, CNTNAP1, GTPBP2, CAMK2A, WWC1, NFE2L3, BRD8, ISOC2, DZIP3, GBA2, ANGPT1, HNRNPA3, CFDP1, ERP29, NNT, QSOX2, TRIM32, MMP15, TRIM63, PDGFRB, ADCY3, CNNM2, AFF4, OGN, UGGT1, KNOP1, IGSF3, RHPN2, SYNC, ADAM11, NUMA1, CAMK2D, XYLT2, TMEM132E, RSBN1, GREB1, IRX3, EHD1, CNRIP1, PKNOX2, SORBS2, IFT88, QKI, PIAS2, PBRM1, ACTA1, BTBD6, TRERF1, HEATR1, PODXL2, MORC2, ILK, INSIG1, INPP5F, TBC1D10C, SEMA3D, PTBP2, LDB2, ZC3H13, SQLE, ADM, CORO1C, USP5, SLC6A9, CELF2, CKAP2L, ZNF850, PDXK, SPHK2, ZEB2, SPIN1, ZNF605, ACSL3, GNS, XIAP, USP47, CCDC85B, STK38L, FOXJ3, CAAP1, ZCCHC8, VEZT, NCKAP5, DIP2C, SRSF7, GAP43, SUMF1, SETDB1, ZNF333, DAB2IP, PTPRU, CADM4, GRINA, SLC22A17, STRBP, NFIX, BLTP1, HP1BP3, ZBTB8A, PELI3, CTU2, RBM5, PIGS, ATF6B, PSMB6, GPSM2, TIAM2, SLC24A3, GADD45G, LAPTM4B, SLMAP, THNSL2, VCL, BLMH, STC2, FSD1, SEMA3C, MTMR3, STOM, PER3, NEURL1, GPR176, CELSR2, ATP1A3, RARA, ADA, ARHGEF6, PTCD2, WDR48, WDSUB1, DMRT2, ZNF777, CKAP5, HNRNPA1, EHMT1, AGO4, NEO1, FBXO6, RUFY1, DPYSL2, TCTN1, ZNF280D, GPCPD1, ATXN10, PTPN22, GALC, ZFP14, NCBP3, UGCG, CHDH, TNNI1, ITGB1, LHFPL4, GPR162, ADAM10, SHOX2, PPIG, TAF7, HNRNPD, ADAMTS2, ITGA7, CDK19, WEE1, SPATA7, DOCK6, NHERF2, ACTR3, FHL1, ZNF396, COMT, IL22RA1, SLC12A9, ATP2B4, LRRN2, TMEM255A, MACROH2A2, SMARCA2, SCLY, IFNGR1, OLIG3, IGF1R, CLCN6, SEMA4C, ME3, SCYL2, CDKN2C, RIPPLY3, ITGB5, CREB3L1, LAMA3, FBXL20, DHCR24, ARHGAP28, TSPAN18, CASP8AP2, BEND6, SEPTIN7, PJA2, SMTNL2, TCF7L1, TCF25, UACA, VPS41, SENP1, VPS72, ASPN, FARP1, MLST8, RIMKLB, FJX1, DPYSL3, TENM3, UNC5B, CACNB3, EFEMP1, CDON, C1orf35, C1QTNF6, ST6GALNAC2, SLC7A5, SYTL2, MMAB, FBF1, CCNG2, CCDC77, TNS1, PKP4, PGGT1B, PLOD2, TJP2, NCOA3, HDAC7, KIF20B, ZBTB12, R3HDM2, CPLX2, PTEN, CAP2, U2SURP, MSC, QSOX1, ALAD, PRPSAP1, IKZF4, SPATS2L, EPHB2, PDE9A, FMNL1, OLFML2A, SPSB1, LHX1, LRRC7, LLGL1, FRG1, INTU, GALNT1, COG6, LMO7, MAN2C1, RUNX1T1, GAL3ST4, ATP6V0A2, PANX1, HMGB3, PLA2G7, GOPC, TSC1, RNF216, HDAC5, SPTBN1, ACADSB, MAP4K1, WWTR1, WDR74, ARNT2, SYNCRIP, GAREM2, LIMS2, IL27RA, LRRC42, COL1A1, RHBDF2, DDIT3, OSBPL1A, NADSYN1, ERF, SCCPDH, BNC1, RPP40, ROS1, LRIG1, LOXL4, EMP3, RNF157, KIF14, RHOBTB1, ASPHD2, ODC1, MAPK6, KLF5, CLN6, CHL1, BBS10, TMEM126B, GALT, CCN4, NEIL2, ZNF619
